Gene lists read by software from the paper's tables and supplementary files (Rummagene). Names were converted to human gene symbols, whatever the organism studied; row order is not kept.

Genes (17): ABCA12, CDK5RAP3, CKMT1A, CPB1, CYBA, DMAP1, GTF2I, HAUS7, HDAC10, IDUA, IL6, LRFN4, MYL5, PLAC9, PPP1R12C, RENBP, TP53I13
Column: 13058_2024_1813_MOESM2_ESM.docx-0-Genes

Paper: PMC11010353
